Source: Rummagene, which extracts columns of genes from supplementary tables. Genes are given as human symbols even where the study used another organism, and not in the table's order.

Genes (18): LIF, CXCL2, IL10, TNFSF13B, CCL5, CXCL10, CCL11, CCL2, CXCL5, IL6, IFNG, IL4, IL18, CCL7, IL2, VEGFA, CSF1, IL5
Column: mmc4.xlsx-Influenza-Unnamed_0; mmc1.xlsx-Mild_COVID-Unnamed_0
Caption: from mild COVID mice and 5,967 microglial cells from control mice; Figures 3 , S**4**  Table S4. Serum and CSF cytokine levels after mild respiratory H1N1 influenza, related to Figure 7Values represent mean median fluorescence intensity (MFI) per group ± SEM from Luminex mouse cytokine assay. p values represent comparisons between control and influenza at each timepoint for each individual cytokine and were measured from unpaired, two-tailed t test. For all CSF cytokine assays, n = 5 mice/group. For serum cytokine assays, n = 5 mice/group with the exception ofIL18, 7 DPI n = 4 control, n = 5 influenzaIL6, 7 WPI n = 5 control, n = 4 influenzaIFNγ, 7 WPI n = 5 control, n = 4 influenzaCXCL5, 7 WPI n = 4 control, n = 5 influenza

Genes (20): CCL7, IL2, IL4, CXCL10, IL10, CCL2, LIF, IL5, CXCL5, CSF1, CCL5, CCL11, CXCL2, IL6, CSF2, IL18, IFNG, TNFSF13B, VEGFA, TNF
Column: mmc5.xlsx-Figure_1D-Serum_cytokines_7DPI; mmc5.xlsx-Figure_1E-Serum_cytokines_7WPI; mmc5.xlsx-Figure_1F-CSF_cytokines_7DPI; mmc5.xlsx-Figure_1G-CSF_cytokines_7WPI; mmc5.xlsx-Figure_7C-Serum_cytokines_7DPI; and 3 more
Caption: See also Figure S1, Table S1, and **Data S1**  Data S1. Source data, related to Figures 1, 2, 3, 4, 5, 6, 7, S2, S6, and S7

Paper: PMC9189143
